Source: Rummagene, which extracts columns of genes from supplementary tables. Genes are given as human symbols even where the study used another organism, and not in the table's order.

Genes (170): TUBB4A TUBB8 ACTA2 H1-4 ILF2 SLC25A5 H3C15 H2AC25 CHN1 H2AC21 TUBB2B TUBB3 PPP1R10 HSPA2 H2BC11 HNRNPD SNRPF EIF4A3 SYNCRIP H2BC1 H2AC12 USF3 RSL1D1 RPL27A ACTN4 RPL6 RAN ZNF606 XRCC6 H2BC9 HBA1 POTEF H1-2 HBG2 RPF2 SNRPD1 GFAP H2AZ1 TUBB6 RPL13 H2BC12L ACTB H2AX RPL7 H2AC14 FBL RPL34 GAR1 TUBA3E EIF4A2 ZNF600 ASAP2 EEF1A1 LYAR H2BC5 ZNF470 HNRNPA3 RPL18 ACTA1 ACTC1 LMNA SFPQ HBZ PLEC RPL36AL HBG1 NUCLEOLIN HSP90AB1 RPL36 TPM4 MATR3 POTEI MYO5B ACTG2 EIF4A1 HBE1 H3C1 ACTG1 RPL23 RPP14 SLC25A6 SNRPD3 HBB NOLC1 ZFP82 HNRNPR H2AC7 MLF2 EEF1A2 H3-5 H2AC11 H2BC3 POTEJ H2AJ ALB CPSF7 H2BC13 H2AC1 RPL10L HNRNPK TPM1 H1-3 HNRNPM TUBA1A RPL36A H2BC12 TUBB2A TUBA4A H2AC18 NONO PKM HSPD1 H2AZ2 H2BC17 OCRL TUBB8B TRIM28 HSPA8 H2BC14 PARP1 H2BC15 TUBA3C HNRNPU TUBA1C EMG1 FAU RPL39 SCYL2 TPM3 TPM2 RPS8 PRPF40A EEF2 H2BC26 RPL10 JUP DDX21 HSPB1 CCT6A H3-3A NOP2 TUBA1B TUBB4B CPSF6 XRCC5 H2BC18 HBD LLPH RBMXL1 DSP NPM1 H2AC20 EWSR1 EBNA1BP2 FUS H2BC21 SLC39A7 H3-4 DHX9 NOP58 HSP90B1 ZNF329 H4C1 MYH9 NOP56 H2AC6 DDX5 RRP12 POTEE TUBB
Column: 41388_2021_1938_MOESM3_ESM.xlsx-ZNF545-IP_group-Gene_Name
Caption: LC-MS/MS analysis unraveled 30 unique proteins from the ZNF545-overexpressing group (Fig. 4b; Supplementary Table **2**)  Supplementary Table 2

Genes (132): POTEI LMNA H4C1 TUBB2B ANXA2 H2AZ2 HBA1 HBZ H2AJ H3C1 H2AC11 HSPA1A NPM1 PRDX1 HSPA2 ABHD8 TPM1 TUBB6 NOP2 POSTN H3-4 DES H2AC21 RSL1D1 ANXA5 TPM3 HBD H1-6 H2BC26 TPM4 HSPA1L PLEC NONO GFAP ATP5F1B NF1 HSPA6 ACTC1 H2AC7 H2AC6 TUBA1C H2AX APOA1 TPM2 ATP5F1A ACTA1 RPL18 METTL3 MSN HBG2 HNRNPA2B1 NUCLEOLIN H2BC12L H2BC18 JUP RPS8 TUBB8 H2BC9 H1-4 H2AC4 EEF1A1 FAU TUBB2A TUBB XRCC5 H1-1 CAVIN1 ACTA2 FBL POTEJ TUBB4B H2BC14 TUBB8B H2AC1 PTMS RDX SCYL2 TUBA1B ACTG2 HBE1 H2BC15 POTEE PRPH H2AC25 HBG1 H2BC1 NOP58 H3-5 EEF1A2 HSPA8 H2BC3 H2AC12 RPL6 HSP90B1 VCL HSP90AB1 EBNA1BP2 H1-2 ALB ACTB H2AC20 HBB H2BC17 DSP POTEF BRD3 TUBB4A H2AC14 ACTG1 RPL27A PRDX6 H2AC18 NOP56 H2BC21 RPL39 H2BC5 S100A11 HNRNPK SFPQ EZR SYNCRIP H3-3A H3C15 H2BC12 H2BC13 TUBA1A VIM H1-3 CALM1 PRDX4 H2BC11 H2AZ1
Column: 41388_2021_1938_MOESM3_ESM.xlsx-Control-IP_group-Gene_Name
Caption: LC-MS/MS analysis unraveled 30 unique proteins from the ZNF545-overexpressing group (Fig. 4b; Supplementary Table **2**)  Supplementary Table 2

Genes (28): PKM CPSF6 HNRNPU HNRNPK EIF4A1 EBNA1BP2 EWSR1 NONO RPL13 HSP90AB1 ZFP82 TRIM28 RPS8 SLC39A7 DDX21 NOP2 RPL6 DHX9 SYNCRIP NOP58 SNRPF ASAP2 HNRNPA3 RPL39 XRCC6 TUBB2A PPP1R10 TUBB2B
Column: 41388_2021_1938_MOESM3_ESM.xlsx-ZNF545_Unique-Gene_Name
Caption: LC-MS/MS analysis unraveled 30 unique proteins from the ZNF545-overexpressing group (Fig. 4b; Supplementary Table **2**)  Supplementary Table 2

Genes (178): RAB23 RBM39 EIF4H PSMC4 SPARC LARS1 PSMC6 ITGA5 CETN1 RPN2 DRG1 GRID1 PGD TRRAP RANGAP1 PLS3 PRDX3 CCDC175 NUMBL NEDD8 PGLS WARS1 STUB1 OAT DPP7 ARHGAP20 RPS7 HOOK2 CTNND1 CCL25 STAT1 GNAI1 STK35 MACROH2A1 GNAT3 CD81 NXN PSAT1 CAST AKR1E2 MACF1 ABCG2 VASP GNA13 TRAF2 STING1 VBP1 IMPDH2 DHRS4 CCT5 PEBP1 JMY DISP3 ZMPSTE24 EPAS1 RAP1A CSRP2 THY1 GNAT1 EIF3D GNAT2 G3BP1 FBLN1 GNA12 RAP1B DAPK1 PCK2 LAMTOR1 CTNNB1 COPG1 ATE1 DAP3 UFD1 EEF1B2 PTBP1 ZNF652 GSPT1 ANXA6 SEC23A BAIAP2L1 ACTR2 RPL14 CTSB CACYBP GANC VEZT NONO MFGE8 RAC2 PKLR ACTR3 GAB1 UBR4 ALDOC DOP1B NDUFS1 PRKCD ZYX PAWR ASPG CDC42 HADH CYB5A TEC LTBP2 VWA3A WRN EPHA3 GNAI3 PDHB PYGB COL12A1 TUBAL3 DDX1 PICALM AKAP12 UAP1L1 NPEPPS LAMTOR5 VPS29 CCDC178 CLTA PIK3C3 SCO2 SNU13 ACOT2 SELENOF EIF2S1 RPS3A RPS21 PDGFRB ETHE1 TM9SF3 STRN3 LRBA PPP2R1B EHD4 SNX4 MYL6B GNAL SFPQ LGALS3 CYB5B PSMD2 CNN3 IMMT PBRM1 LONRF3 SLC13A1 MTOR CLINT1 VCP RPL10A GAL3ST1 PSMB1 GNAS NSF BLVRB IPO5 RUVBL2 GNAO1 LPP OTUB1 RPL22 MYOF TBC1D8B TBC1D31 RAC3 MYBL1 DLAT UCHL1 GSPT2 NPM1 CCDC9 CSPG4 AP3D1 PARD3 HOXC5
Column: 41388_2021_1938_MOESM4_ESM.xlsx-Significant-Gene_name
Caption: functions as the central hub of the translation machinery to translate mRNA into proteins [**3**]  Supplementary Table 3

Genes (1037): RAB6A RAB23 RAB14 RPS3 LIMA1 EIF4B H2BC14 SRSF6 RAB21 GNAT1 COPS8 RPL13 HSD17B4 CETN1 FLNA RAB37 ACAT1 PRRC2C ESD ABCF2 USP5 TUBB3 PSAT1 NME2 PPP2R1B CDT1 HMGA1 RPS18 ETFA FN1 CRAMP1 DDB1 SDHB ALDOC RAB13 ARID1A ATP5PO PDLIM7 DDX19A VDAC2 TXNL1 EPDR1 LDHB ACOT2 NEFL SFPQ TLN1 VEZT TRAF2 GRID1 CSE1L CYB5A PTK7 DDX3Y PGAM1 RNH1 PCBP3 TRAP1 ANO5 RPL23 RPL11 GNA12 GNA13 MAT2A VARS1 DDX1 RPL7A RAB33B H2AX RPS16 DYNC1H1 RSU1 BAG3 CCL25 MAPK1 SEC23A WDR1 CLTA GAREM2 DNM3 H1-4 RPL3 H2AC25 RPL15 IARS2 PSMA5 RRP12 VWA5A TUBA1C MFGE8 COL12A1 MMS19 ETF1 RPS9 HNRNPK ATP1A2 CFL2 NSFL1C LCP1 NCAPG2 CSPG4 CCT6B PAWR FAU ATP6V0D1 CNN3 FASN TXNDC5 EPAS1 SFN FYN RNF138 CALR PREP GNAL SH3BGRL3 MYH11 PABPN1 EHD4 SGPL1 ATP5PD ABCC9 TUBB1 PPIC ACTC1 HNRNPH2 FGFR3 UBE2V2 HSPB8 KPNA2 RAB26 PRKCD CACYBP GLUD1 RAB39B HSP90AA1 ANXA6 YWHAZ UGDH EIF4A1 SAXO4 HOXC5 SNX12 TCP1 ATP1A4 NPM1 PSMD11 PCNA DEGS1 PSME3 SCIMP MTCH2 HADHA PA2G4 SIRT2 PMPCB ACTB H3C1 ARHGAP20 MARCKSL1 ATP2A2 SLC34A2 PRDX5 ACO2 EIF4H SPTAN1 PTGES3 NEDD8 NDUFS1 AMZ2 DARS1 GAPDHS PGM1 PPP1CC RAP1B PRDX1 HNRNPA2B1 PSMA3 TUBB4B TUBAL3 FBLN1 RAB11B PDIA5 RPN2 RPS21 PCK2 SEPTIN10 CTNNA1 LRP1 KIF15 CORO1B MACROH2A2 PICALM ACTA1 CAP1 ADSS2 KPNA3 RPL10 TLN2 PSMC6 HSPA2 XRCC1 DISP3 S100A4 GDI1 FGR NUCB2 CCT2 GSPT2 ZNF652 CREB3L1 RAC3 RHOC FHL2 SSR4 LRRC59 CLTC CAMK2D EIF4A3 STUB1 UBA1 ANP32B NOP58 COL1A2 ANXA3 STING1 NACA TUBB6 MAP4K4 CILK1 PHB1 STXBP1 ALDH2 TUBA1A S100A6 UBE2V1 ARHGDIB GDI2 RPS27A LDHA DYNC1LI1 EEF2K RAC2 ATP5F1B LARS1 STT3A VPS29 TNPO2 CCDC124 RPL8 PGK1 NLRC3 RPS20 SLC25A5 CTSZ ARF4 ECI1 RPLP2 SRPRB EEF1A1 CS IMPDH2 DDOST NES CTPS1 NME1 PGLS SAMD4A UQCRC1 BIN1 NRAS COX6B1 SH3GLB1 MYL6 SLC25A3 SLMAP SEPTIN14 ATP5ME RRBP1 MYBBP1A HSPA5 FOXRED1 DLG1 STOM NEFM PGRMC1 ZMPSTE24 H2AZ2 HSPD1 EIF3D ACADS BABAM1 DPYSL3 RPL32 PRKCSH ACTR2 CAMK2B SCAMP3 PRAF2 TUBB2B GNB4 RRAS RPS27L PGAM2 CDK17 AHCTF1 SUMO3 UBB DOC2A H3-3A MLEC TPT1 GNB2 MPRIP SEPTIN11 PKLR LGALS1 GADL1 RAB4A CDK15 HSPA14 PFDN2 EPRS1 MACF1 CTNNB1 SRM ACTBL2 RPL18A EMC8 GFUS TAGLN USP34 KANK4 CPSF6 NEXN ACTR3 PLS3 RTCB EPB41L2 AARS1 CCT3 TPM4 HSPA4 RUVBL2 PLS1 HNRNPH1 SEPTIN9 AFAP1 HMGA2 SNX2 RAB43 H3-5 YBX1 CPNE1 UAP1L1 HADH CDK13 RAB7A FMR1 ALDH18A1 MAN2B1 NEDD4 SNU13 VPS13C MICAL3 ITGA11 TAGLN2 CTTNBP2NL LDHC TIMM50 SOD1 CCT5 SLC25A4 CNPY4 PHGDH RPSA HSPA8 TWF1 DPP7 GNAT3 SLC13A1 DYNC1I2 UFD1 AGA SRSF1 PPP1CB TUBA4A DES RBBP4 EIF2S1 SBNO1 RAB3A PSMD8 H2BC21 PEBP1 RAB3B MYL9 NAA10 HSPE1 SRSF4 HNRNPF TMX1 MAST2 CDK2 HSPA1L PDLIM1 PXK TJP3 PSMD7 NPEPPS CHCHD2 LYN CKAP4 UCHL1 HEXB CYFIP1 ADK NUMBL SUCLA2 RAB8A UBC RDX EIF4G2 HSP90AB1 ENO1 TUBB4A PSMB1 ACTN4 PHB2 H2BC26 PCBP2 SNX7 RAB39A KHSRP PLOD2 CAMK2G ACTN1 ARPC3 FBN1 IPO5 CYB5B TNIK EIF4G1 TGM2 P4HA1 JMY RAB1B TKT RAB10 SH3BGRL PRDX2 SFXN1 YWHAB DNPEP GNAI3 TUBB2A YWHAQ AFG2A FKBP1A RPS14 CDK1 CBX3 NDUFS3 FLNB ACACA NUCLEOLIN ELAVL1 RAC1 FSCN1 CMYA5 TARS1 DLAT PSMB4 USP9X ASPM EMILIN1 SELENOF CCDC175 MIA3 ATP1B3 MYO1C CDK18 CAPZB HSD17B12 TUBA8 PLEC EZR NAP1L4 COX4I1 LCK HSD17B11 PFDN1 EEF1D MAP1B ATP5F1C RPS23 CSRP1 LGALS3 ETFB CRMP1 OTUB1 AKAP12 GTF2I NONO MDH1 MECR LPP ATP1A1 RAB6B EEF1G HSPH1 LSM3 LFNG CANX MYBL1 GNAI1 GSN PPP2R1A CDK12 HOOK2 KANK2 MYH10 UBA52 DNTTIP2 RAI1 RPL4 MAP1A NARS1 CNOT12 RGL2 CBLN4 RBM14 ARL14EP P3H1 RPL31 ADPRH THBS1 ATP6V0A1 GANAB CDC42BPB GNAO1 INTS1 CDK9 MYADM SND1 ATP5F1D TUBA1B PALLD PAICS RPS27 UBE2R2 TXNDC17 LRRC47 FANCB RPS15A RAB3C HSPA1A MYL1 YWHAH SFXN3 RAB1A TXNDC12 ACTG2 VPS35 ABCG2 CAMK2A TBC1D31 RPL23A MANF RPS3A NEK10 STMN1 GANC SBNO2 UGGT1 CNPY2 GLI2 HNRNPL FXR1 ITGB1 NAP1L1 AIMP1 WRN TNPO1 MROH7 BRCA1 CTNND1 H2AC21 PDCD5 H2AC16 H2AC20 IMPA1 DNAJC2 ABR RPS2 ANXA4 RPL24 GNAS MAP7D1 RPL27A COPB2 PDIA3 ATP5F1A H2BC12 PPA1 ACBD3 ATP6V1A CSRP2 ZNF541 TPP1 P4HA2 TPP2 A2M RNPEP EEF2 FKBP10 DDX3X NID1 UQCRC2 DCTN1 FH CAVIN1 TMED10 EEF1A2 SLC3A2 NPR1 LAMTOR5 CCT7 CCDC9 ALYREF PTMA MYH9 EPHX1 AACS DAP3 H1-2 IQSEC3 ANXA5 DOP1B BLVRB MSRA TM9SF3 NSD1 IDH2 FXR2 VBP1 RPL27 VCL BAIAP2L1 STAT1 BLK CTHRC1 PPIB COLGALT1 CCDC50 FBN2 H2BC3 HCK MAP4 HDLBP SHC1 ACTA2 ATP1A3 ANXA2 UNC5B ALDOA NXN CD81 CCT6A POR SERPINH1 ADPGK PLOD3 TBC1D8B STRN3 PDIA4 H2AC12 PSMC4 CCT8 UACA LMAN1 PRDX4 UBE2M LXN BEND4 YWHAG CLIP1 PIK3CD DLG4 CKB RPS10 EIF4A2 H2AZ1 FBLN2 AEBP1 ARCN1 SRSF3 RAB30 HSPA4L ITGA5 RBBP7 ACTG1 AP2A1 VPS26A HSP90B1 PSMD5 PCSK5 PLP2 PARS2 GNS TPM1 H2BC1 PGGHG VASP GOT2 SNX4 MYOF MSRB3 ZYX YES1 DLD RBM39 TGFB1I1 PDLIM5 S100A13 PDGFRB ERP29 CAST KDM3A ERP44 H2BC9 SEPTIN8 TRMT112 DNAJB1 RACK1 PSMA6 LONRF3 CLASP1 ENO3 PSMD2 PRDX3 PSMC2 ATP12A DHRS1 RPL12 PPP1CA COXFA4 RAB11A RAP1A MT-CO2 ELMOD1 RPL7 KRAS USP14 FKBP9 IDH1 MTOR CTSB PPP1R12A TSPYL1 ATL3 LAMP1 CAPZA2 WARS1 TST MSN RPS7 CDK5 CAPNS1 INA NIBAN1 PMM2 RPL35A MINK1 PSMB6 RPLP1 FGFR4 DAG1 MAPRE1 YWHAE VAT1 RPL10A FGFR1 RRAS2 SCO2 HSPA9 SPARC AP3D1 TEC SYNJ1 CYB5R3 HSPA1B PABPC1 GNAT2 CSTB RAB3D MDH2 LOXL1 RPL6 LTBP2 DDX5 IDH3A DSTN UQCRH HNRNPM COL1A1 HYDIN PKM MYL12B RPS19 GNB1 CDK5RAP2 CNN1 VWA3A PSME2 STK35 GAB1 PSAP PFKP CD44 COPA RPS6 PTGR3 ENO2 RPLP0 PNPLA5 CTSD MYH14 PGD HP1BP3 GSPT1 NDUFA2 FARSB CARS1 SHLD2 MYL6B ANXA1 SEC31A H2AJ H2AC15 RPL22 SON DAPK1 ATP6V1B2 ESYT1 CDC42 RAB12 LMNA MRC2 G3BP1 FAM120A SPTBN1 CCDC6 PSMA4 RARS1 ARFGAP3 HNRNPU VDAC1 CLIC1 TEX2 UTP6 SFTPC PARD3 NSF RPL38 EIF2B1 UBE2N PRDM16 FHL1 PPIA MTHFD1L PRDX6 PFN1 CCT4 LAP3 UBR4 CTSA NKX6-1 GPD2 DYNLRB1 DLST SRSF5 GLIPR2 CFL1 DENND2B CAPZA1 VCP TRA2A PTPN23 ATIC RAN RAB4B RANGAP1 ARPC4 SWAP70 RPS4X H1-5 MYL3 HSPB1 IARS1 GLG1 MAK AKR1B1 ACTN2 TCERG1 SUMO2 SRSF7 HK1 CAPG GAA ATE1 RPL26 NEFH PRPH KCTD12 ADCY5 HNRNPAB HRAS HSPG2 APPL2 OAT PTMS DHX9 AKR1A1 LTBP1 CAPN2 EPHA3 AIMP2 VDAC3 FBL PIK3CG CDK3 LMAN2 DHRS4 COPG1 STIP1 DCTN2 FLNC RPS8 GAL3ST1 SYNCRIP RAB15 TPM3 PYGB PDIA6 ASPG ARHGDIA DIDO1 EIF3B TUFM GAPDH NT5E P4HB VKORC1 PCBP1 CAPN7 RPE CAVIN2 RTN4 GNAI2 PDXDC1 CLINT1 IGF2BP3 PBRM1 WDR62 DPYSL2 CDK14 H3C2 BTF3 KATNAL2 NDUFS6 RPL19 AK2 RPS12 CORO1C RPS11 SNX3 GNB3 NDUFA10 TALDO1 AKR1E2 TOP2A MACROH2A1 DRG1 USPL1 RAB35 EHD2 H4C1 RPN1 KPNB1 TRRAP TPM2 RPL10L MIF SBDS ACTN3 AP2B1 RPS26 CDK4 THY1 VIM AP1B1 TRIM28 SDHA GOSR2 DAGLB PDHB CDK6 ETHE1 CDK20 RPL30 SMPD1 CDK16 SEPTIN7 CCDC178 LRBA SF3B3 LASP1 RPL18 CNN2 CNBP RAB8B STK31 PIK3C3 IMMT RPL14 TPI1 LAMTOR1 COG1 TUBB H1-3 PTBP1 FARSA EEF1B2 HADHB STRAP FAM114A1
Column: 41388_2021_1938_MOESM4_ESM.xlsx-All-Gene_name
Caption: functions as the central hub of the translation machinery to translate mRNA into proteins [**3**]  Supplementary Table 3

Paper: PMC8639438
